Paper: PMC7086354
Source: Rummagene, which extracts columns of genes from supplementary tables. Genes are given as human symbols even where the study used another organism, and not in the table's order.

Column: thnov10p4150.nxml--F-box_protein
Caption: therapeutic targets, and many small compounds have been applied to intervene F-box proteins (Table **2**)  Details of different molecules and compounds which target F-box proteinsSKP2β-TrCPFBXW7FBXL2FBXL3FBXO3
Genes (67): ARHGAP24, AURKB, BACH1, BCL6, CARM1, CCNF, CCP110, CDC25A, CDC6, CITED2, CTBP1, EPS8, FBXL12, FBXL13, FBXL14, FBXL15, FBXL17, FBXL18, FBXL19, FBXL2, FBXL20, FBXL3, FBXL4, FBXL5, FBXL7, FBXO10, FBXO11, FBXO21, FBXO22, FBXO3, FBXO31, FBXO32, FBXO38, FBXO4, FBXO45, FBXO6, FBXO7, FBXW2, FBXW5, FBXW7, FBXW8, FOXM1, FOXO1, FXR1, HES1, ICAM1, IFI27, ITPR3, LEO1, MAP2K6, MCL1, MDM2, MTSS1, MYC, NABP2, NOTCH1, NUSAP1, PDCD4, PIK3C3, REST, SKP2, SNAI1, TCEAL1, TLK2, TSC2, TWIST1, ZNF281

Column: thnov10p4150.nxml--Substrates
Genes (22): AIRE, ALDH3A1, AURKA, BIRC2, CCND1, CDCP1, CEP192, CHEK1, EID1, ERCC3, KDM4A, KLF4, MAP4K1, RAC3, RELN, RRM2, SASS6, SKP2, SMURF1, SNAI1, SUFU, TERF1

Column: thnov10p4150.nxml--Target
Genes (5): FBXL2, FBXL3, FBXO3, FBXW7, SKP2
